Source: Rummagene, which extracts columns of genes from supplementary tables. Genes are given as human symbols even where the study used another organism, and not in the table's order.

Genes (200): ACTA1 ACTA2 ACTB ACTC1 ACTG1 ACTG2 ACTR2 ACTR3 AHSG ALPL AMBN AMELY ANGPTL2 ARHGAP1 ARHGAP22 ARHGAP4 ARHGAP5 ARHGDIA ARHGDIB ARHGEF1 ARHGEF10 ARHGEF11 ARHGEF12 ARHGEF15 ARHGEF16 ARHGEF2 ARHGEF3 ARHGEF4 ARHGEF5 ARHGEF6 ARHGEF7 ARHGEF9 ARPC2 ARPC3 BAIAP2 BGLAP BMP1 BMP2 BMP3 BMP4 BMP5 BMP6 CDC42EP1 CDC42EP2 CDC42EP3 CDC42EP4 CDC42EP5 CDH11 CFL1 CFL2 CHN1 CHN2 CIT COL10A1 COL11A1 COL12A1 COL1A1 COL1A2 COL2A1 COMP DMP1 DSPP ENAM EPHA1 ESR1 EZR FGFR1 GDF10 GDI1 GNA11 GNA12 GNAI1 GNAI2 GNAI3 GNL3 IBSP IGF1 IGF1R IGF2 ITGA1 ITGA10 ITGA11 ITGA2 ITGA2B ITGA3 ITGA4 ITGA5 ITGA6 ITGA7 ITGA8 ITGA9 ITGAD ITGAE ITGAL ITGAM ITGAV ITGAX ITGB1 ITGB2 ITGB3 ITGB4 ITGB5 ITGB6 ITGB7 ITGB8 KTN1 LIMK1 LIMK2 LPAR1 LPAR2 LPAR3 MCF2L MGRN1 MINPP1 MSN MSX1 MYBPH MYH1 MYH10 MYH11 MYH13 MYH14 MYH2 MYH3 MYH4 MYH6 MYH7 MYH7B MYH8 MYH9 MYL1 MYL2 MYL3 MYL4 MYL5 MYL7 MYL9 MYLK MYO10 MYO15A MYO18B MYO1A MYO1B MYO1C MYO1D MYO1E MYO1F MYO3A MYO5A MYO5B MYO5C MYO6 MYO7A MYO7B MYO9A MYO9B NET1 NGEF PDGFRB PFN1 PFN2 PHEX PIP4K2A PIP4K2B PIP4K2C PIP5K1A PIP5K1B PIP5K1C PKN1 PLD1 PLPP3 PPP1R12A PPP1R12B PTH1R PTHLH PTK2 PTK2B RDX RHOA RHOB RHPN1 RHPN2 ROCK1 ROCK2 RTKN RUNX2 SLC9A1 SOST SOX9 SP7 SPP1 STATH TFIP11 TLN1 TNFRSF11B TNFSF11 TP53 TUFT1 TWIST1 WASF1
Column: pone.0098116.s001.xlsx-Sheet1_Query-TargetID
Caption: MYO9B, GNAI2 and PFN1. For RHOA knockdown, 2 genes were affected: PTH1R and ACTA2. **Table S1**  Microarray results including P values adjusted for multiple-testing for all of the candidate genes examined in the Saos-2 cells. (XLSX)  Click here for additional data file

Genes (217): ACP5 ACTA1 ACTA2 ACTB ACTC1 ACTG1 ACTG2 ACTR2 ACTR3 ADORA1 AKAP5 ANGPTL2 ARG1 ARHGAP1 ARHGAP22 ARHGAP4 ARHGAP5 ARHGDIA ARHGDIB ARHGEF1 ARHGEF10 ARHGEF11 ARHGEF12 ARHGEF15 ARHGEF16 ARHGEF2 ARHGEF3 ARHGEF4 ARHGEF5 ARHGEF6 ARHGEF7 ARHGEF9 ARPC2 ARPC3 ATP5F1C ATP6V0D1 ATP6V1E1 BAIAP2 BIRC3 CALCR CALM1 CASP10 CCL5 CCR2 CD44 CD70 CDC42EP1 CDC42EP2 CDC42EP3 CDC42EP4 CDC42EP5 CDH5 CDK16 CDK7 CFL1 CFL2 CHN1 CHN2 CIT CLCN7 CSF2RA CSF3R CTSK DCSTAMP DLG1 DNAJB14 DTX1 EGR1 EMILIN2 EPHA1 ERO1A ERP29 EZR FMNL3 FUBP1 GABPA GBF1 GDI1 GNA11 GNA12 GNAI1 GNAI2 GNAI3 GSR HLA-C IGF1 IGF1R IGF2 IL5 ILF3 ITGA1 ITGA10 ITGA11 ITGA2 ITGA2B ITGA3 ITGA4 ITGA5 ITGA6 ITGA7 ITGA8 ITGA9 ITGAD ITGAE ITGAL ITGAM ITGAV ITGAX ITGB1 ITGB2 ITGB3 ITGB4 ITGB5 ITGB6 ITGB7 ITGB8 KCNA2 KTN1 LHX1 LIMK1 LIMK2 LPAR1 LPAR2 LPAR3 LTA MCF2L MEFV MGRN1 MMP9 MSN MYBPH MYH1 MYH10 MYH11 MYH13 MYH14 MYH2 MYH3 MYH4 MYH6 MYH7 MYH7B MYH8 MYH9 MYL1 MYL2 MYL3 MYL4 MYL5 MYL6 MYL7 MYL9 MYLK MYO10 MYO15A MYO18B MYO1A MYO1B MYO1C MYO1D MYO1E MYO1F MYO3A MYO5A MYO5B MYO5C MYO6 MYO7A MYO7B MYO9A MYO9B NET1 NFATC1 NGEF OAZ1 OSCAR PFN1 PFN2 PIP4K2A PIP4K2B PIP4K2C PIP5K1A PIP5K1B PIP5K1C PKN1 PLD1 PLPP3 PPP1R12A PPP1R12B PRMT3 PTK2 PTK2B RAC2 RDX RELB RHOA RHOB RHPN1 RHPN2 ROCK1 ROCK2 RPL17 RPS20 RTKN SLC9A1 SNCA TCIRG1 THBS1 THBS2 TLN1 TNF TNFRSF11A TRAF6 TSC2 WASF1 XRCC1 ZNF33A
Column: pone.0098116.s002.xlsx-OC_Query-TargetID
Caption: of RHOA knockdown on the ACTA2 gene was also observed in the osteoblast-like cells. **Table S2**  Microarray results including P values adjusted for multiple-testing for all of the candidate genes examined in the osteoclast-like cells. (XLSX)  Click here for additional data file

Paper: PMC4026532
